Paper: PMC7579777
Gene lists read by software from the paper's tables and supplementary files (Rummagene). Names were converted to human gene symbols, whatever the organism studied; row order is not kept.

Column: etm-20-06-09308.nxml--Official_gene_symbol
Caption: transcriptome of women with UIF and RIF and those of normal endometrial receptivity samples (**Table II**)  Full names of genes studied in silico including genes that have been identified from the previous referenced study (21)POSTNRBP4MMP26WT1LRRC17OSR2HABP2HSD17B2PTGER3SOD3PAEPTHBS4EFNB2TRHRECEL1GLI1MMP7COL9A1SERPINA1CTNNA2KLK3JDP2IGFBP1KLF9C20orf103NID2CAPN6OVGP1NID1SLC9A3PGRSF1CLUCOL4A6RRM2BTRHNFIA
Genes (37): CAPN6, CLU, COL4A6, COL9A1, CTNNA2, ECEL1, EFNB2, GLI1, HABP2, HSD17B2, IGFBP1, JDP2, KLF9, KLK3, LAMP5, LRRC17, MMP26, MMP7, NFIA, NID1, NID2, OSR2, OVGP1, PAEP, PGR, POSTN, PTGER3, RBP4, RRM2B, SERPINA1, SF1, SLC9A3, SOD3, THBS4, TRH, TRHR, WT1
